Paper: PMC12691368
Source: Rummagene, which extracts columns of genes from supplementary tables. Genes are given as human symbols even where the study used another organism, and not in the table's order.

Column: cells-14-01922.nxml-Table_3-Symbol
Genes (40): ABCB5, ALDOB, ARHGAP32, AZGP1, B9D1, BTD, C4orf33, CEP250, CRYBG1, DEPDC5, DHX58, DNAAF9, DUSP11, EZH2, FAM32A, FANCA, FPGS, GBA2, KMT2C, KRTAP3-1, KRTAP3-3, LACC1, MAT1A, MED13L, NIPA1, PLPP6, PRPF18, PRUNE2, PSEN2, RCBTB1, RGN, RRN3, SAV1, SH2D5, SIMC1, SRF, TCTN1, THAP12, TRAF7, TRIM65
